Paper: PMC12494233
Gene lists read by software from the paper's tables and supplementary files (Rummagene). Names were converted to human gene symbols, whatever the organism studied; row order is not kept.

Column: nihms-2112478.nxml--Nr
Genes (8): C12orf57, C2, C3, C4A, C5, C6, C7, C9
